Paper: PMC8272378
Gene lists read by software from the paper's tables and supplementary files (Rummagene). Names were converted to human gene symbols, whatever the organism studied; row order is not kept.

Column: 13075_2021_2570_MOESM1_ESM.docx-0-Symbol
Caption: transcripts analyzed, expression of 25 genes was highly correlated (rho>0.68 or <−0.68; p < 0.00**1**)  Additional file 1: Supplementary Table 1. Cross-sectional rheumatoid arthritis cohort #1 top skeletal muscle genes. Supplementary Table 2. Cross-sectional rheumatoid arthritis cohort #1: Skeletal muscle canonical pathways associated with disease activity. Supplementary Table 3. High-intensity interval training rheumatoid arthritis cohort #2 top skeletal muscle genes associated with improvements in disease activity. Supplementary Table 4. High-intensity interval training rheumatoid arthritis cohort #2: Skeletal muscle canonical pathways associated with improvements in disease activity
Genes (22): DDX59, TAB1, ITGA6, OR5AS1, DDX11, MLKL, CNGA3, RLBP1, WFDC2, EFCAB13, CCDC80, PPM1E, PALS1, SMYD4, ADAM32, ADORA3, CZIB, ATP1B1, TUSC3, OR6C74, MPZL1, GREB1

Column: 13075_2021_2570_MOESM1_ESM.docx-2-Symbol
Genes (40): BCKDHB, PXMP2, TRPC4AP, TOGARAM2, RBBP4, ZNF91, LGALSL, CMTM4, FCRL6, TMCC2, ZNF263, PDK2, ARRDC4, NDUFV3, PARD6G, NKG7, GLDC, CLCC1, TBXT, TNFRSF19, RAB11FIP5, PDCL2, CAND2, ZSWIM7, AGBL1, ELP2, CCDC144A, HAX1, LIAS, AGL, WDCP, GSE1, CATSPER4, BMP6, POGLUT3, LDHB, RPL15, MNT, ACSS2, KIF25
